Paper: PMC2248200
Source: Rummagene, which extracts columns of genes from supplementary tables. Genes are given as human symbols even where the study used another organism, and not in the table's order.

Column: 1471-2199-9-17.nxml--Gene
Caption: Transcriptase (Roche Applied Science, Barcelone, Spain) and random hexamers in a total volume of **2**  Real-time quantitative PCR characteristicsHMBSTBPB2MACTBHPRT1RPL13ASDHAUBC18SGAPDH
Genes (9): B2M HPRT1 TBP SDHA UBC GAPDH RPL13A HMBS ACTB
